Gene lists read by software from the paper's tables and supplementary files (Rummagene). Names were converted to human gene symbols, whatever the organism studied; row order is not kept.

Genes (1322): MARK2 DOCK7 ADH5 HCN2 MCAT EIF3L RAB5A LBR KCNQ3 CHD2 EIF3I THOC2 COPG2 UCHL1 ACAD9 MGST1 TBCA HID1 BCR THY1 KCNH2 ACSS2 SCP2 TNIK DCTN4 ALG2 BCAM MYOF ACOT7 COX5B ACAT1 EHD1 EIF3C ABCB9 GNAI3 HINT1 GCN1 TYRP1 PYCR2 RUFY3 NACA ATRN MIF RBM14 RAB7A HCCS PHKG1 FLNC DOCK4 ABL2 PGAP1 CARM1 SLC44A1 UBA6 ARRB1 TECR CBR3 SFXN1 ZFR UBR3 KRT8 TXNRD2 EMC1 GFM1 VPS18 HIP1R XDH MTSS1 CSN2 BDH1 VDAC2 HACD2 GSK3B CPEB4 DHX29 BMPR2 ARAP2 EFHD2 AAK1 SCRN1 ABR PPIP5K1 ATE1 SLK BAZ1B SV2A CBX3 RAB6A H2AC25 RMDN3 NAA35 SACM1L CBS ABHD6 PTPRM ELAVL1 GSTM5 LRP1 EEF1G DDX1 PLIN4 ANXA1 PLD1 KIF2A SGSM1 ARPC3 GRK6 REEP2 VPS29 UBE4A CALB1 DDX18 AP2A2 SLC1A4 MYH10 SGTA TMX4 ATP5PD PDIA6 BRSK2 ADCY3 PPIA ACSL1 MYO1E NCS1 FARP1 SNX9 DNMT1 ELP2 NEFM KANK2 SGTB PREX2 NCEH1 CERS1 CDKL5 RPN1 CDC42BPB CPLX2 MATR3 GNA11 VAMP3 PABPC1 MAST1 GRM1 SBNO1 TPM3 GLRX3 PDS5A RAN EEF1B2 GLOD4 PALS2 XRN1 APOE SLMAP DYSF TTC33 TPR XKR4 PHGDH MPDZ KIF5C NUP93 PREB SYNE1 HNRNPL COPG1 CHD4 ASIC1 CDIPT ESAM RHOA ACBD5 ABCD2 MYH8 HEBP1 PTK2 PPM1H MADD SRPK1 LXN DAAM2 SACS PPP1R2 AP1B1 GRM7 NCDN SYNE2 FN1 GAK HNRNPM TLN1 OCLN TWF1 WDR47 PLPP3 PLCE1 LMAN2 ATP5PO RIBC1 EIF2A CNIH3 CRKL HMGB1 ROCK2 TRIP12 CDC37 TANC2 NIPBL NPTN MTMR6 OPA1 GRID2 P4HA1 TJP2 TNPO2 SELENOT P4HB NSF RAP1GDS1 GRIA2 MOBP UCHL3 EIPR1 EPHB3 TNS3 DCLK1 FBLN5 RBM10 CLIC6 SULT4A1 PYGB GPHN DDC MACF1 COPB2 PSMD2 MUC4 KANK3 TIMM22 TRAP1 USO1 NF1 NALCN AIDA GRIK5 RIDA TIPRL GNAQ WBP2 ADIPOR1 NTRK2 NDRG2 RFC1 NEGR1 G6PD ANXA5 UQCRC2 STMN1 GPRASP1 DMXL1 PCCA MAG RHOB PAFAH1B1 WDR44 RAB14 ERAP1 WDR81 RAB12 PACS1 CAMKV STX7 LGI1 CNBP ADCY2 NMT1 CHPT1 ZZEF1 TMX3 PSD3 EXOC2 PARVA PJA1 CDS1 ACSF2 CDH11 GRB2 HDAC1 ASPH GSK3A RAC1 SYN1 COX6C NACC2 DHCR7 FNTB GRM2 EHD3 UBE3A STK39 CYLD CADM4 KLC1 NPM1 PRMT1 RELN ADCY1 NOP58 PPP1R12B CPNE3 ITSN1 RABL6 RIMS1 ITPR1 EXOC5 ARPC4 NBEA PTPRD ACTG1 CRK GRIK4 RECK SRSF1 HSDL2 PHIP PTPRF WDFY3 SETD2 ACADM RAB8A SRR PEX5L ZFP28 XKR7 PI4KA CGNL1 DPP9 UBR4 PCBP1 UBA5 FIS1 DIP2A PEBP1 BPNT1 JAM2 SUN1 PRSS2 VCAN MAT2B STIM2 DLG2 PAQR9 MYH9 DMXL2 ROGDI ZNF22 GNL1 XKR6 EXOC3 CYRIB CSDE1 TKT PSIP1 VWF PGK1 GRM3 TMX2 ACOT9 HSPA9 DECR1 RHOT1 VPS8 MCF2L API5 DAPK1 AKT2 QKI CSRP1 COPA RAB5C TTYH1 NIPA1 PLCG1 GGT1 SPART HK1 GNAL ADCY5 LMNA ECH1 GPD2 PLCB1 FOXO3 DOLK GLRA1 FKBP8 APOO EXOC7 BCAS1 LRRK2 FLNA DNM1L QDPR TRIO ANXA2 SLC43A2 GALK1 PRDX2 CADM3 MLC1 DDX6 LAMB2 ZEB1 ABCA2 CLCN4 CYCS ATG3 EIF3H HYCC2 PDPR FAF2 MAP1B MFN2 CMYA5 TNPO3 AP2A1 SYK TPM4 AIG1 GDAP1 ABCA9 MT-CO1 C6orf58 ANXA3 HRH1 MTOR STAT3 UBE3B IGSF8 CD38 FABP5 NME2 DDHD1 ATXN10 IGBP1 DDX5 CLIP1 MPI NTM AHCTF1 SLC30A5 HARS1 SYNC AHI1 ATP6V0A1 MYLK ELOC ABCA3 KCNN3 HBS1L HNRNPU VCAM1 DOCK9 ACTN4 RBBP9 HCFC1 NUDC OGT SNAP91 BTBD8 EDNRB SOAT1 LASP1 RER1 PHB2 TUT7 ANK3 AHCY DDB1 HGS NUB1 RTN1 FLOT1 DHRS1 RAB21 DHX36 MTCL3 EFEMP1 CPNE6 CLIC4 STAM PCP2 PRPS2 NUCB1 ECI1 CAP1 INSR PRRT2 EIF3E ATP6V0C EPS15 PSMD6 CHD8 DOCK6 PCM1 PTGDS NCBP1 OXR1 ABI1 DDAH2 MED12 PURA CD81 RASA3 ACAA1 SLC31A2 ACE WFS1 KCNA3 SNX2 ALCAM AGAP2 DTNA NME1 TIAM1 EHD4 ARL8A ACOX1 RBX1 PTN GSTM1 PGM2 ABCE1 AP1M1 SNX4 LIMA1 SON KMT2A MYL6 KIF3A MFN1 ADCY8 TENM4 PREP GNAO1 USP9X AP2S1 DGKB ERC2 MAP6 EFR3B ABCA1 TADA2A GNAI2 UBE2O GBA2 PCID2 HPRT1 UBTF DNPEP RAP1A RNPS1 ALDOA KCNJ4 FHL1 DOCK1 PLEC FBXO22 FADS1 SDHB PPP2R1A KIF5B PALM RYR1 TLN2 TBCB CALM3 MTF1 CKAP4 DBNL JAK1 ABCC4 CPLX1 TMED2 NEO1 SRSF3 UQCC1 CYBC1 RPS4X EPHA4 MINK1 TMOD3 VDAC1 UBA1 PTK2B RAB3C ADRM1 MT-CO3 PARK7 NRCAM SGPL1 TIMM13 TANC1 BROX GNB5 SVIL OPA3 SNX5 CALU VPS53 PTPRS IRS2 VPS52 NDRG4 DGKQ GLYR1 GLDC ARFGEF1 PPP1R12A ACACA AP2M1 APEH KTN1 CLU STX1A FYN PIN4 PRDX6 CD82 UBR2 AMPD3 PHB1 RAB3B AQP4 MYO1B CKAP5 SPAG9 WDR7 NEFH PUF60 EPG5 PTPA TOP3B PPID EIF3D PRDX5 CLIC1 GFAP MGLL BTAF1 SPAG1 KCNA2 RBBP4 NFASC BSN MICU1 SAMM50 UNC79 TSC2 LMF2 GFPT1 PKD2 GMPPB XRN2 PKN2 PA2G4 PLCD1 BAX UBE2N MTMR7 PEPD DKC1 KCNT1 TRIM28 VPS35 VSX2 H1-0 UPF1 PDIA4 AMT NDRG1 DOCK3 SIRPA NISCH MYADM GSTM2 MYO6 TBCD SNRPD3 ACLY CSNK2B HNRNPC PROM1 CADM1 DDAH1 UQCRB HMOX2 HNRNPF ATG2B GATM JAGN1 PDK2 GRIA3 PHF24 ATP5PF IDH3A PPIG CAP2 PMM1 HEPH APC BASP1 S1PR1 AGAP3 SASH1 SCN1A NDRG3 EGFR HYOU1 FLNB NDC1 SYT1 CELF1 CD47 ERMP1 LYST WDR91 CALM2 NUMA1 MCCC1 MICU3 LUC7L SCN2A CNDP2 ALDOC EMC2 RYR2 EIF3M TPM1 PADI2 LEMD3 ADCY6 CALB2 TCEA1 VWA8 SEC63 SNX6 VCL PPP6R3 MTA2 IDE PLLP ELMO2 ALG9 NAA15 XPO1 PEG3 SELENOI YIPF5 ZNFX1 CSAD GRIA4 LPAR1 NR3C1 TUFM RTN3 XPO7 DTD2 STRN3 TMED4 SNX1 POGZ OXSR1 WDR48 SARNP DDX21 MARK1 APBA2 HDAC6 TBL2 UBE3C CDC16 ABCF2 MBOAT7 NAMPT CKLF NEK9 CBR1 CPT1A RIMS2 PMM2 CUL1 SND1 DGKI EEF1A1 ITCH ROBO2 SYNJ1 ARMC8 ZFP37 TSPAN2 MAP1A COPS4 MTA1 MTSS2 CHD6 FAIM2 OSBP PYGM KCNA1 FDPS CAPS2 GRM8 SLC24A2 CNTN2 TMED9 CUL4A RPTOR GNAS EPN2 MTCH1 HADHB MOG UBR1 MLEC ACBD3 PPP6R2 SV2C SUGP2 WDR59 PLCL2 PPP5C NRDC ENSA KCNQ2 MYO7A SMAP1 TEN1 SCFD1 ACYP2 CPT1C MCCC2 STT3B MYH11 IPO5 MYO5A HNRNPD MAPT RNFT2 HIP1 NOS1 DHRS4 AP3M2 TRAM1 FOCAD IVD STX6 AKAP8 MARK3 VPS11 RYR3 GSTK1 SCN8A EFR3A PDE2A PARP1 RTP2 PLIN3 CTSA MESD PTGR2 PLCB3 XPO5 ACTN1 CAND1 GNAZ KCNH7 PLCL1 CNTN1 SLC32A1 TFRC ITM2B BLTP2 ASTN1 ATAD1 SLC30A3 SORBS3 IFIT3 ACSL4 PPP1R3A MYO1D EEF2 NLK LRBA DLG4 ANO8 MTCH2 CUL5 RPN2 DCTN1 TXNL1 STRN AP1G1 ALDH2 GRM5 MYL9 NWD2 ZFP62 ANXA6 RAB8B AIFM1 ETFB DTD1 LRRC7 SFXN5 ALDH5A1 VAPB ITPR3 RALA RAB18 PDE1B SP3 TPP2 TPM2 PSMD1 NGEF UQCRC1 PREX1 RAB5B DCLK2 PCLO IMPA1 GMFB AMPH FAS BIN1 TOM1 CLMN FMNL2 ARFGEF2 CUL2 LDHA ACAP2 GPM6A HSPB8 ATP4A SF3B3 CSE1L CAPZB CLYBL ARCN1 VAMP2 ARF3 MYO1C NOMO1 RAB2A SNF8 MAL2 CSPG5 LETM1 ADPGK UNC80 SMG8 RBBP6 PPIB NID1 ATP5ME RRP12 ARF4 CNNM2 ARPC2 SDHA GANAB TPD52L2 SVOP SPNS1 CYRIA NOP56 AP2B1 FNBP1 PRG4 GPR37 SUMO2 PAK2 ZER1 CRIP2 OPLAH NCKAP1 ACAD8 NEDD4 PDE1A SEC62 HIBCH CUL4B RAB35 SYT2 P2RY12 BUB3 ABCF1 DLD ACSL3 TEX2 RHOC TTYH3 CNN3 LAMP1 POLK ARF6 EHBP1 TMEM35A VDAC3 AP1S1 RAB3A DISP2 HAGH ELP1 LAMC1 GPRASP2 GRIA1 CUL3 RAP1B ANK1 ZFX GHITM PPM1A NLGN3 STRAP POLR2B MAP4 STX4 AP3B2 SCAI RTN4 EEF1D ACTN2 C1QC SF3B1 GNA13 STOM GRHPR SLC44A2 TRPV2 DCAF8 HERC4 INTS7 MFF ABCG2 CDS2 MAPK8IP3 PSMD4 REEP5 TOP1 VAMP1 RBP2 AGO2 CDC42EP4 SUPT5H KCNQ5 RACK1 SFPQ CTCF SRC PLPP7 ESYT2 COPB1 WDR11 MTX1 PGM3 PCBP2 TGM2 FRY DDX42 PARL FSCN1 ACTB SRP54 HPCA SKP1 EDC4 PRDX1 DOP1A MON2 GNAI1 AQP1 GPD1L PAK1 DCAF5 LSS HHATL PGM1 CCT6A PECAM1 SPTBN1 TAPT1 ANO6 SYT7 AIMP1 DDOST STK38 PRPS1 CSN3 SLC30A9 DHX15 AP3D1 ARF1 HOOK3 MT3 DHDH BCAP31 OLA1 ADD2 SPON1 RHOG CDC5L PSME2 MGST3 AMFR ANXA4 BRAP TBK1 ATP9A VAX1 EXOC4 FMO2 ABCA5 DDX3Y CALR ABI2 ETFA MCTP1 PCCB OMG ECPAS NCAM1 RAB10 CNPY2 STUM LAMA5 STIP1 SV2B MYEF2 ATRX CALM1 CNP DUS3L DIP2B PPM1G GSTP1 HERC2 SH2D5 SRRM2 PEX19 SLC33A1 NUFIP2 PSMD3 CLINT1 PDXK HADHA DCTN2 PRAF2 TNPO1 STX1B DPP6 CLCN6 BLTP1 WDR1 BCAS3 PDS5B MYH4 KCND3 GBP2 WDR54 STIM1 PPP1CB GSX1 ABCB7 PSME1 PAIP1 KCNN2 SUN2 DMD PALM2AKAP2 SFXN3 ABCA7 DDX17 ABCD3 AGRN DAD1 SLC30A1 MBP TPCN1 EHD2 PPP1CA RCC2 TXLNA CCDC88A EIF3A KPNB1 GDPD1 IPO7 HUWE1 ACADL OTUB1 LUZP1 KCNC3 ZMYM2 GRID1 SPCS2 SZT2 CLCC1 ITPR2 PPM1E ECI2 MT-CO2 RIGI STT3A SAE1 ADCY9 NEFL PGAM1 TOMM22 NCALD EIF3F ERH TOP2B ADD1 GRIN1 PRELP PGM5 DHX9 LDHB SRP68 ANK2 KIF1A ITPKA PCNP SYN3 TMEM120A AASS KIF5A DDX3X HM13 TMX1 LMNB1 SIK3 BLMH SMC3 CNOT1 CDC42BPA RELCH PTPRA WDR37 GPM6B ERP29 DHX30 ERP44 GIT1 BIRC6 OAT MFSD6 MPP2 PDIA3 ILF3 BRSK1 APMAP VIPAS39 SMG1 MYH14 VPS51 TRRAP SCD5 FLII ADNP HTT RRBP1 ANXA7 PNKD SMC1A CUL9 MECP2 MTMR9 SART3 VPS28 EMD CDC42 ELP4 SNX27 ERBIN FKBP4 NQO1 GRM4 HNRNPK MYO9A CRYM TIAL1 PARVB AHSA1 DPP10 KCND2 WNK1 PKP4 ENDOU PPME1 NCLN EIF3G S1PR5 VAT1 PACS2 DLG1 ACSL6 ICAM5 STX12 EEA1 RCN2 SYN2 KALRN SBF1 HSD17B10 SQOR RP2
Column: 41586_2025_9987_MOESM3_ESM.xlsx-1b-Brain

Genes (775): ACSL3 MTMR6 EEA1 AHCTF1 TLN2 SKP1 BLMH STIM1 GPD1L UBE2N NBEA EMC1 WFS1 KCNQ5 TMX2 PRPS1 DISP2 DGKI RAN MFSD6 CD47 HSPA9 OSBP LRRK2 CDC42BPA CDIPT PAK1 NEFM COX5B CAP2 ANK1 LAMC1 ACTB RYR2 TUFM VPS35 DTD2 PDIA3 TOP1 NCDN HHATL GNAI2 RIMS2 DIP2B KPNB1 AMPH GNAS SYN3 UBE3C ADD1 FARP1 DOLK NUFIP2 HUWE1 HRH1 CUL9 HCN2 SPCS2 PARL DPP6 ANK3 SLC24A2 EXOC4 IPO7 NOS1 EFHD2 ACTG1 BIRC6 TRRAP PLCB1 CSDE1 RUFY3 RHOA SYNC PPP1CB MATR3 TLN1 GPRASP1 BLTP2 PCLO HID1 CERS1 GRIN1 DHCR7 MAP4 ARF4 KCNQ3 BLTP1 OTUB1 UBR3 MCTP1 OGT ACLY PROM1 BASP1 SETD2 UBR2 MBOAT7 HEPH DGKQ OXR1 COPG1 PSMD2 VDAC1 FAS LDHB PLCH2 FIS1 MYO5A MINK1 RHOB UBE2O BTBD8 SIK3 CDC42 CNTN1 TMED2 ALDOC STX1B PEBP1 PACS2 RAB3A GSTP1 MCCC1 CLIC1 XRN2 ADCY8 HNRNPU LRRC7 AP3D1 SPTBN1 CPLX1 VAMP3 SF3B1 ATG3 CBR1 DHX30 PDE1B ATP5PD HERC2 FNTB ACACA UQCRC1 COX6C MTMR7 PDS5B TMX3 VPS52 LASP1 RBP2 WDR59 RAB8A RBX1 SLC30A5 CKLF NOP58 HDAC6 GPHN RTN4 STT3A ACSS2 NF1 LRP1 MAST1 C1QA LMF2 GNAO1 CDS1 TFRC VAMP1 PPID LETM1 GSTM5 GPD2 VAMP2 GRIA1 CHD8 CALM1 FADS1 PEG3 PPP1R3A PDS5A DOCK9 VPS8 PHB1 DLD XKR7 CLCC1 DAD1 KIF5C FSCN1 SCN8A CD81 HINT1 SRRM2 PTPA APOO MT-CO2 PAQR9 SFXN1 NISCH CASD1 ERG28 UBR4 BCAP31 CLU RAB21 KCND2 ZNFX1 PPP2R1A ALDOA RAB3B CDC42BPB ADCY5 HPCA SYNJ1 AP1B1 CHD2 NCBP1 SV2A CLDN1 DMXL1 VIPAS39 CKAP5 MYO9A LGI1 PRDX6 RBBP6 HIP1R ELMO2 DMD RAB7A GRIA3 TOP2B AQP4 ELP2 SFXN5 FLNA DOP1A ZFP28 MECP2 MYO1B ARPC4 PPM1E PPIG MICU1 TMX1 RAB35 GDPD1 LMAN2 MOG SLC33A1 AIFM1 HPRT1 SLC32A1 WDR7 WDR54 MADD THY1 GPM6B HCCS GRM1 DCTN1 GRIA2 GGT1 TRPV2 SRR CADM4 PPP5C MTMR9 NALCN SLC44A1 DHX29 ABCE1 ACTN1 GRM5 XKR4 ACAD9 TADA2A ELAVL1 TRIO SCAI GNAI3 IRS2 PREX1 UQCRC2 KCNQ2 PRRT2 GRID1 ACTN2 CPEB4 PHGDH ACAA1 MYO6 GRIK4 GRM4 SUMO2 ADIPOR1 MYH9 ACTN4 NCAM1 KCNT1 RALA NPTN DCLK2 GAK SGSM1 COPB2 GRIK5 RTN3 TMEM120A RTN1 PPM1A UBE3B ABCA9 SYT2 MAL2 MACF1 NDRG2 ZFP37 CRHR2 SNF8 TENM4 SLC44A2 SULT4A1 WDR44 ANXA2 GPR37 GNAL PLPP3 SCN1A GLRA1 TNPO2 RAB2A PCCA AP2M1 LRBA CALM2 PPP1CA PYGM SMAP1 RHOG ADNP PDE2A VDAC2 SYNE1 CNOT1 BMP8B SV2C SYT1 KLC1 KMT2A RRP12 PGAP1 EEF1A1 CLCN6 TEX2 ZZEF1 SLMAP PYGB KCNN3 SFXN3 ATP5ME STUM MICU3 JAGN1 PTK2B SCN2A KCNC3 RASA3 TANC2 GRID2 RNFT2 SZT2 ROCK2 KCNN2 SCRN1 RAB3C PNKD EIF3C NTRK2 PALM EIF3G GRM3 DHX15 ZNF22 PRSS2 BRSK2 RAB5B OPA1 ATP6V0A1 DNM1L PMM1 TSC2 KCNH2 DTD1 SLC1A4 PMM2 PSIP1 PLEC STX7 KIF1A TKT CHD6 SV2B HNRNPD CRIP2 SYN2 VPS29 NMT1 RER1 MYADM DCLK1 GNAZ KCNA2 MON2 BAZ1B VCAN MLC1 HK1 RIMS1 USP9X ACAT1 ADCY3 CRHR1 SVOP P4HB NR3C1 SF3B3 SDHB ITPR1 CAMKV NUMA1 VPS51 SACM1L SGTA ALDH2 PLPP7 CYCS WDR48 ABCA5 NRCAM AP2A2 SPAG1 WDFY3 GCN1 MOBP KCNH7 SNX27 MYH14 NME2 NAA35 UBA1 GNAI1 RPN1 SC5D TBCD DOCK7 CSPG5 TGM2 TPPP FDPS THOC2 KCNA1 PSME2 COPG2 CD82 ANXA6 TMX4 TECR UBA6 DTNA AP2S1 UBR1 PHIP COPA MT3 G6PD PDE1A BCAS1 GSTM1 CNDP2 PSD3 PHB2 TEN1 RTP2 RPS4X AMFR UCHL1 P2RY12 LBR EEF1G CSRP1 MTCH1 ITM2B ADPGK MAPK8IP3 MT-CO3 ATRX SLC31A2 UBE4A MAPT ICAM5 AHI1 ARFGEF1 MAP1A ACSL4 SLC30A3 BROX LYST CUL2 GRM7 BRAP ABCB7 CSN3 CADM1 SBF1 BSN ADCY1 STIM2 UQCRB RYR1 CAP1 EEF2 ABCA7 USO1 PI4KA FRY DCTN4 RYR3 TANC1 TPP2 CAND1 DHRS1 ILF3 WDR1 GPM6A KIF2A MARK2 ANO8 PHF24 RMDN3 ECPAS CLMN SLC43A2 TNPO1 ABR ADH5 VDAC3 NLK DIP2A MTOR CSNK2B IMPA1 CYRIA MTF1 EHBP1 AQP1 MGST3 XPO1 MAP1B LPAR1 UNC80 GBA2 SEC62 BRSK1 CAPZB FBLN5 BPNT1 RAB10 MYOF BCAS3 DGKB CTCF PKP1 ASIC1 DLG4 TRIP12 DMXL2 IGSF8 HERC4 STT3B LDHA PARK7 BTAF1 CPT1C APC TSPAN2 CDS2 SNAP91 TNPO3 TAPT1 GRIA4 PLCL2 ACADL SLC24A3 ALDH5A1 CALR FLNB PLLP NWD2 MYO1D UNC79 PGM1 RAP1A ATE1 S1PR1 PADI2 GDAP1 PTPRS ARFGEF2 LAMB2 ABCF1 SORBS3 PSMD3 DKC1 NUP93 NFASC PPM1H SLC30A9 UTP20 CNP ABCB9 KCNJ4 CLIC4 IPO5 ATP9A ABL2 HYCC2 CSE1L NDC1 NIPBL PGK1 TMEM35A CPLX2 HADHA FAIM2 AP3B2 ARMC8 EIF3A NLGN3 NOP56 AGAP2 KCNA3 GRM2 MAP6 HTT MYH11 ARF1 ADCY9 SACS CNNM2 SND1 SCD5 CAPS2 ADCY6 DLG2 PPP6R3 CDKL5 XPO7 SRSF3 ERC2 RAP1GDS1 AAK1 RPTOR ZFP62 DPP10 ACOT7 VPS11 REEP2 PPME1 HARS1 PPIP5K1 ABCD3 PPIA NCLN SMG8 GNL1 HNRNPK QDPR PCCB PURA NDRG1 MBP RELN SRP68 ADCY2 MARK1 ITPKA KCND3 LEMD3 TNIK DNMT1 BIN1 HAGH NEFL TJP2 ZFX EIF3D PRDX2 DDAH1 CALM3 MTCH2 DOCK4 DAPK1 SLC30A1 CYRIB SOAT1 SYNPR SYT7 BDH1 EDNRB ATP4A XKR6 ATXN10 MYH10 DOCK3 ATP5PO FHL1 AP2A1 CADM3 ARF3 NSF RAC1 NIPA1 ELP1 RGS11 STX1A TTYH3 DDX42 TTYH1 SYN1 ENDOU SPAG9 ALG9 SIRPA NAA15 PGAM1 H1-0 LUZP1 SPNS1 NEFH AIG1 DHX9 ITPR3 YIPF5 FMNL2 REEP5 ITPR2 ETFA ACSL6 KIF3A ANK2 PAFAH1B1 ADD2 AP1G1 PRAF2 IDH3A GSK3B GRM8 FLOT1 HSPB8 ZFR CHPT1 KIF5B ATG2B MYH4 GANAB ARPC3 RPN2 HNRNPL SDHA AP2B1 NCKAP1 WDR47
Column: 41586_2025_9987_MOESM3_ESM.xlsx-1b-Unnamed_4

Genes (1331): CYCS GLOD4 ATG3 NSF STT3A PRAF2 SNX5 DUS3L NAA35 CPEB4 HARS1 PRRT2 XPO5 PHB1 RBBP9 PPP2R1A NSD1 PSMD3 PRDX2 PDS5A KIF5C SH2D5 ARCN1 PGAM1 NUDT3 NEFL TMX1 CALM2 BRSK1 TNPO1 VAMP3 TMEM35A ILF2 ERVMER34-1 AP3D1 MCCC1 ADCY3 TNIK FLII ACAD9 GRIA3 BRAP SCRN1 HCN2 ACSL6 PPM1G OXSR1 HSPB8 P4HB CHD4 RAN HDAC6 SNX1 HPRT1 PDE2A NOMO1 GRM1 HRH1 SGSM1 NUB1 PREB GRHPR SF3B1 RAB7A SRP68 SARM1 ACSL1 NOS1 FBXO2 MIF PREX1 ALDH2 PRDX3 XPOT VCL MFSD6 EHD3 RTN1 NDRG2 OAT MARK1 KCND3 DLG4 TIGAR SAE1 ACSL4 BIRC6 VPS53 RAB3A BTAF1 GRM7 ABCD3 NPM1 SSRP1 CYB5A LSS VDAC1 ABCA9 RBM15 PHPT1 TEN1 NEFH PDPR PRPS1 RHEB SYT7 MOG RGS11 FLNB PPME1 RIMS1 GNL1 PABPC1 DOCK1 WDR7 SETD2 EIF3G SUMO1 TJP2 ERC2 MCTP1 HSPB1 NCLN GSTK1 KRT8 CNN3 NUP93 NME1 AP1B1 KMT2A TMX4 HIP1R APOE DOP1A HCFC1 GLYR1 ANXA1 PURA RAB21 BDH1 RAB1B NMT2 RIDA CKAP5 ZNFX1 LMF2 OPA3 ASAH1 TBK1 MFN2 SYK MT-CO2 ABCA5 ABR CPT1A ATP5PO AHCY LDHA ACAA1 MON2 GANAB UBE2O ATP6V0C PRMT1 MYL6 CSE1L RYR1 SACM1L RNFT2 HIP1 TGM2 DDOST MOBP ADIPOR1 HERC2 PTBP1 JAM3 DTD1 LAMB2 CAP1 MICU1 EIF1 HNRNPU RAB35 RP2 SON RHOG BBS7 VPS35 BCAS3 MAP2 SND1 FHL1 MYH14 AKTIP PTPA MYO6 SFXN1 CSRP1 DAD1 ALG3 CAMKV KCNA3 TIAM1 DCTN1 BCAS1 SOAT1 DHRS1 DDX1 GLRA1 RAB14 AP3S1 NME3 CKAP4 SMG1 TLCD4 ROCK2 IRS2 TTYH1 DOCK7 DIP2A SETD3 BLMH TNPO3 DKC1 DPM1 RAP1A STON2 SUN1 EPHB3 GRID1 WDR1 VPS8 FLOT1 ACAD8 CSDE1 NDC1 PLCG1 TMX2 ABCD2 MT3 GNA11 NID1 CUL1 TWF1 ABCB6 PPIB GRIA2 PTK2B GSTM1 KCNQ5 PPID UBA1 MYH9 CSN2 NCAM1 AVL9 ATAD1 PLPP3 VPS28 GRM4 BRAF PALD1 THY1 RAB18 ABCB9 GSK3B LRCH1 SYT2 DLG1 CLINT1 ZFP62 TTYH3 NTM DPP6 EEF2 RBBP6 DPP9 CYRIB PTK2 NIPA1 STUM LEMD3 SNF8 ALDOA PALM2AKAP2 ACTN2 TRPV2 ICMT VSX2 ADPRH CDIPT GAK MTMR9 RAB5C DDAH1 ACTB FAS SACS NACA RHOT2 CD82 ATP9A ABI1 CRIP2 DDX3X HEXB STT3B DGKI NDRG3 TIMM13 PGM1 VPS51 ADD1 HSDL2 ATP6V0A1 SLMAP PPIA ITM2B TMEM120A PSIP1 AGK KCNT1 EXOC7 DCLK2 WDR81 TADA2A HAGH VPS52 MECP2 TUSC3 LRBA EFR3B PLCE1 ACSS2 ATE1 EHBP1 HYOU1 EIF3H ACSF2 EIF3L FBLN5 SORBS3 EEF1B2 ACOT2 LMNB1 IPO9 STIM2 BROX SLC32A1 NPTXR PCCB NEO1 ZFP28 HNRNPK GRIK5 ANXA3 HADHA ENDOU HCCS PAQR9 MAPT XKR6 KCNA4 TMX3 PPP5C MAT2B HUWE1 RAB3C TIMM22 MYO9A SET CALB2 PALM SLC30A5 UBR3 CPLX1 STRAP ECI2 DMXL2 NRCAM SCD5 CALR SCAI EFHD2 AIP PYGB YIPF5 LETM1 XKR7 TSC1 DHX30 SMAP2 RAB5A PLCB1 PAFAH1B1 PPM1H MTF1 AHI1 SBNO1 MICU3 TBCD UQCRH TPPP3 FOXO3 PNKD MGST3 EDC4 RAP1GDS1 DIP2B LBR OLA1 DHX15 PLPP7 API5 LSAMP LRRC7 PPP6R3 F11R HDGF EIF3A NDRG1 RIGI SLC33A1 AP2A1 PPT1 SUGP2 BPNT1 ADPGK STAT3 RAB8A MYADM FGF1 VAT1L NFX1 ANXA2 DNPEP RGS7 ATP5MG CAV1 SULT4A1 THEM4 FLNC ZFP37 SRSF4 RPN1 NID2 TMED2 KCNC2 ADCY5 ABCG2 KIFBP PTPN2 MARK3 RTN4 EPB41 PMM1 SYN3 ABL2 PARP1 PDIA3 PDE1A GGT1 ACOX3 ERP44 BCAP31 FBXO41 ADCY6 COPG1 TPM4 ASAP2 ANXA6 PUF60 HNRNPL EMC1 ITIH5 DMXL1 GRB2 GPX4 PEG3 WDR47 SBF1 HINT1 MPI CDH11 CLIC5 MACF1 FARP1 JAM2 HNRNPC MTX1 ARFGEF1 STOM ACTN4 RUFY3 PHF5A UQCRC2 GDE1 ADCY1 SMC3 ACACA TECR UBR2 DOCK4 UNC80 SLC24A2 PLEC NFASC CALM1 GRIA1 AP2M1 NBEA NEK7 FNTB CDKL5 PLD1 TLN2 KCNH2 ACOT9 MYH4 LASP1 DRG1 HK2 MTMR1 CLIC4 MATR3 PPP1R3A UBE2M VDAC3 MAST1 RPL14 PDIA4 AP2S1 ACAT1 CNNM1 GFPT1 RBM39 USO1 MYO9B FXYD1 VCAM1 ATP5ME KCNQ3 KCNJ4 DLD ACADM ACE ESAM TANC1 FKBP4 VPS4B FABP5 DNM1L KIF5A CUL5 UQCRC1 EMC2 SCFD1 BCR TOP2B PDS5B GRID2 ABCA7 KYAT3 SCN1A OMP ACSL3 HHATL ARL8A CUL3 PJA1 LGI1 CRBN H1-0 MYH11 ABHD3 SLC30A9 ATXN10 ADRM1 ABHD6 HTT ANO8 GDAP1 DGKQ TOP3B EEF1D ASIC1 GTF2I AP2B1 RAB23 EPG5 ECI1 RYR2 ENPP6 TNPO2 ZZEF1 LXN CPSF1 OGA SZT2 OGT ITPR1 ARPC3 KCNN3 WDR59 NEDD4 DDC AHCTF1 SRR PRDX5 ETFA SMG8 NTRK2 CHD6 AP1G1 PCLO LACTB AMPD3 DHX9 PKP4 PDE1B SLC30A1 CBR1 NAA15 SPAG1 LDHB WDR37 AP3B2 HSPA9 IDE SMAD2 RIMS2 MINK1 MLC1 APOO ACOX1 CLIC1 ABCA3 JAGN1 PSME1 CDC42 NCBP1 WNK1 MTOR PSMD1 PREX2 ADCY2 AMPD2 BLTP1 ATP5PD MARK2 DHDH THOP1 VDAC2 NEK9 CPNE3 CCT6A ATOX1 PARL ARF1 CAP2 MAP1A WDFY3 MYO5A G6PD KALRN FAF2 SMIM1 CNOT1 EHD4 XDH APEX1 HNRNPD CCN6 PCBP3 GPM6A USP9X ABCE1 MAG CRYM NCKAP1 OXR1 TOMM40 ELP2 APEH DNMT1 CSN3 ABCA2 ACADL CLCC1 HNRNPF MT-ATP6 GSX1 UCHL1 HDHD2 DGKB S1PR1 UBE3C GSTP1 VAMP2 SLC1A4 MUC4 REEP1 KIF3A SMAP1 STK24 PALS2 UQCRB SAMM50 KLC1 ACOT6 ELMO2 ADCY8 GRIN1 RACK1 PTPRN PYGM RAB2A ALDOC MTCH1 EXOC2 ANK3 HYCC2 STIM1 TXNL1 RBP2 HACD2 DCTN2 LRP1 PPM1E BSN CALM3 RBM14 KCNC3 PLCL1 SYN1 EPS15 MTMR7 SNTA1 TFRC CERT1 ERMP1 ARPC2 LTN1 CARM1 SNX6 VAT1 ESYT2 EMC4 SYT1 CNOT9 DGKZ OPLAH HADHB CMPK2 RELCH RIC8A SMG7 PGP CTCF NIT2 AIFM1 SYNC SGPL1 XKR4 RMDN3 GNAZ GNAI1 PDIA6 PEA15 NF1 NEFM CNTN1 TKT UBA5 RPAP1 FSCN1 THOC2 MT-CO3 MAP6 YKT6 TPM1 ACLY GNAI2 IPO7 SF3B3 CTIF SUPT6H ICAM5 SLC43A2 RHOB SNX9 CYRIA BTBD8 UCHL3 TCEA1 GNA13 ACOT1 GFAP PPP1CA GMPPB OCRL ALDH5A1 TPP2 COPA BASP1 ACADS ARAP2 ALCAM PTPRS NCDN KCNH1 RCN2 AP3M2 DCTN4 GMFB RPN2 RER1 MGLL AHSA1 AP3M1 WDR20 UBR4 GRM8 UBR1 REEP5 DISP2 COX5B SDHB ABCB7 MAP4 ADCK1 LMAN2 CD81 GNAO1 DAAM2 KCNN2 WDR44 PEX5L AIG1 BPHL PHAF1 UBA3 RAB5B EIF3B CHD2 LPAR1 MT-CO1 TXNRD2 UNC79 EEA1 AP1M1 FADS1 MAPK8IP3 MPC2 BAZ1B PSMD6 CDC5L STK39 ACTN1 LRRK2 HMOX2 XRN2 CADM4 HID1 ACBD3 PTPRA SPTBN1 CHD8 KTN1 CADM3 XPR1 CHP1 CSPG5 ABCC4 MTMR6 PDCD4 GNAI3 TPPP AGAP2 DOCK9 XPO7 TRIM2 GANC SFXN3 SLC25A32 SVIL MYO1C COX5A SV2B ALG2 UBE3B CDC16 OSBP TLN1 CDC42BPA RPS4X TRIM28 SYNE2 PCBP2 IPO5 UBA6 MSMO1 IMPA1 SVOP CNR1 NUMA1 SRC PACS1 SYN2 UTP20 GRM3 SPAG9 GPRASP1 ECPAS TAPT1 ECH1 TMCC3 SIK3 MBP TRAP1 PCBP1 DDX42 PA2G4 KCND2 VCAN SV2C FOLR1 PGK1 POGZ AQP4 DDB1 SPCS2 PSMD8 RALA CUL9 DAO UBE4A WDR48 CNBP DPP3 NR3C1 COPB1 KIF5B WFS1 KCNA2 EXOC5 CD47 ADNP GRIA4 HPCA ANAPC5 CCNY AIDA GPD1L EHD1 ACTG1 ELP4 LIN7C UBE3A TRIO ELAVL1 COX20 KPNB1 MAP1B PGAP1 CDC37 BRSK2 ATCAY FMNL2 CEPT1 CENPV PRSS2 RASA3 MTA2 BIN1 UPF1 HACD3 ITCH KCNH7 SEC62 GCN1 PDK2 OPA1 DTD2 TRRAP RYR3 KIFAP3 STX1A RHOT1 PSMD4 ITPR2 PURB RIC8B MOB4 DHX29 GDPD1 GRM5 ERH GCNT4 RAB8B SUMO2 ELP1 SNX27 DLG2 GNAL TOMM34 DPP10 GFM1 NCALD GRK6 HOOK3 DHCR7 KIF2A ACAP2 SGTA CLDN1 ARPC4 CDC42BPB UBE2K NISCH FN1 KCNQ2 SYNE1 SPNS1 PPP1CB ADH5 PLCL2 TPT1 CLCN6 LRRD1 STX7 SCN2A WDR11 TTC7B NEGR1 ACOT7 NOP58 CLIP1 MPP2 MTMR2 CDK5 DAPK1 COX6C SEC63 COPS5 EEF1A1 MAL2 NLGN3 FKBP8 MTDH PHKG1 DMD PROM1 PHIP P2RY12 BRCC3 PSMD2 TSFM TRIM3 ADK RRAGC PARK7 IST1 GRIK4 MADD COPB2 STAM SQOR VPS29 RCC2 APBA2 CUL4A VPS16 ARF3 NAMPT TNS3 FDPS RELN SIRPA PTPRF ODR4 NCEH1 PLCD1 JAK1 CNP PLD2 CBX5 ZFR LAMC1 PTGR3 CAND1 NRDC GLTP PDXK MCCC2 CPLX2 AGO2 RTRAF ARFGEF2 XPO1 RTN3 EDNRB RFTN2 SRRM2 AGRN SFXN5 EIF3D PACS2 ABCF2 CPNE4 CTC1 ILF3 PAK1 PSME2 FRY RASA2 RTCB ABCF1 EIF3I RO60 CDS1 VPS50 PTPRD EFNB2 CCZ1 HK1 APC LIMS1 TRIP12 CPNE6 PPIG GLRX3 LMNA MTA1 FHL2 NIPBL FAIM2 GSTM5 HMGB1 MTCH2 NPTN RPTOR PCCA SLC44A2 VIPAS39 GPD2 ANXA5 QDPR SV2A MYH10 GNAQ ACOT4 PON2 NALCN DTNA SKP1 IGSF8 PPIP5K1 ZFX SYNJ1 ADCY9 PPM1B ARMC8 CLU EIF3C EIF3E CAPS2 BUB3 SDHA CUL4B GCSH GPHN PKN2 GNAS CDS2 STX1B IVD GRM2 ROBO2 RAC1 DERL1 MBOAT7 TSC2 LUZP1 CADM1 FLNA EEF1G COPS4 APOA2 SRPK2 VAMP1 NOP56 PREP CNDP2 RHOA PMM2 SMC1A OSBP2 EMD TENM4 FIS1 PPM1A CLMN PRDX1 WDR24 NGEF RAB10 VPS4A PTCD3 TOP1 PTGDS ZNF22 HM13 PHF24 TWF2 DDHD1 ATG2B ISYNA1 C6orf58 PEBP1 TEX2 TANC2 PRG4 SLK PHGDH ANK1 ATP4A REEP2 DOLK PSD3 CSPG4 CHPT1 CNNM2 RAP1B MYOF AAK1 AGAP3 BCAM OTUB1 SNAP91 RTP2 ERP29 SLC31A2 HEPH SCN8A ALG9 RAC3 SETD7 CYB5B RABL6 GPM6B AMPH PCID2 DHX36 SNX14 EPHA4 EIF2A RAB3B STRN3 GBP2 TSPAN2 ANK2 ELOC ATRX BLTP2 VPS25 DCAF8 PDE4A DDX5 PDK1 TUFM DDX6 TBL2 WDR54 COPS7A KIF1A UBE2N MYO1D PRDX6 HDAC1 ETNK1 ATP6V1F DCLK1 GBA2 EXOC4 ANXA4 CSNK2B DOCK3 SLC44A1 APOA1 ITSN1 NWD2 ARF4 HERC4 ITPR3 ARL6IP5 SELENOT DHX57 IDH3A HIBCH MYO1B SLC30A3 TYRP1 KCNA1 GPR37 DGKE FBXO22 NME2 KNG1 RRP12 AP2A2 PGM3 STIP1 ADD2 LIMS2 PI4KA NCAM2 CAPZB LYST CUL2 COPG2 PADI2 NUFIP2 AMFR TMOD2 GIT1 ITPKA CERS1 VPS11 WDR45B
Column: 41586_2025_9987_MOESM3_ESM.xlsx-1b-Unnamed_8

Genes (638): RER1 ACAD8 MYPN ERAP1 AP2M1 EIF3L PDIA4 RRBP1 SPAG1 LMAN2 UBR3 OTUD4 ANXA11 MGLL ALDH2 VWA8 PSME1 CALM3 TNNT2 PPP6R3 PKP2 PHPT1 KTN1 PCBP1 PLIN2 NEK7 AP2A2 HSPB8 PERM1 JAM2 MFGE8 EIF3H SCN5A PYGM ANXA5 CCT6A TMX4 RAB7A IVNS1ABP DNM1L ADH5 HERC2 GRHPR ACSL1 CLCC1 LETM1 HSPB7 MBP ABCB7 SGCB COPB1 HMGB3 TNIP2 MYO1C PPID ETFA ASPH FHOD3 CUL3 AMACR PDCD5 CBR1 DNPEP WBP2 UQCRC1 GSTM1 PMPCB ALDH5A1 RAN ACYP2 TOM1 TXLNB COQ5 PEBP1 NUMA1 EEF1B2 MPI MTM1 SNX2 PGAM2 CDV3 TACO1 PRDX5 LBR TYRP1 CD36 FBLN5 TMED5 UBR4 COX17 ATP5PD ZNFX1 SON OAT MYH14 MAP4 COPS6 PPP1R12A TLN1 PALMD TPP2 SAMM50 TMX2 RYR2 TPM4 NCEH1 MYH6 WDR1 STRN3 SRP54 SMG7 ACTC1 RAB6A PPIA APOA4 NME2 SYNC FBN1 ECH1 UBE2K EEF1D ADD1 ANXA6 MYL3 MESD SNX1 TNNC1 PTCD3 AAK1 TIMM10 UQCRH SPTBN1 PDE1A MTX2 NRAP FYCO1 TOP2B FKBP8 VLDLR ILK GPX4 GGCT TIGAR DDX17 SCP2 TLN2 COPG2 KYAT3 PECAM1 GRB2 PGAM1 MYL4 ANXA7 SYK BCAP31 DHX15 MYH9 CAV1 TGM2 BTAF1 STRAP TECRL MYH7 ADCY6 ADHFE1 PLIN4 C6orf58 SRP68 FN1 SLC44A1 NFU1 SVIL PCBP2 DDX6 VCL CSRP1 NEK9 TRDN CHD4 MCAT SCN2A DDX21 CAND2 MVP CLIC4 MYL1 CRIP2 SLC44A2 LDHD DKC1 SUMO2 SF3B1 HMOX2 MIF HK1 CRYAB DHX9 ACOX1 TNPO1 HINT1 ANK3 HSD17B10 SGCD RBP2 GPHN UQCC1 ACTN1 USP9X RBM39 SMYD1 UBE2M KPNB1 TIMM44 DDX3X PLEC NUCB1 PDK2 NPM1 IDH3A TIMM13 SRRM2 PGM1 PRMT1 SDHA TAPT1 CLYBL PSMD3 RUFY1 DTNA DCAF8 AQP1 SQOR SPAG9 ACAT1 EIF3F LDHA PSME2 DCTN1 ACACB EEF1G SSPN SDHB OPA1 OBSCN BCAT2 FLNC VPS35 CYCS MTAP EPN1 CSRP3 CKAP4 SLC2A4 LAMB1 RAB6B PCNT MIPEP TPM1 DAD1 NFS1 TOMM22 NR3C1 ECPAS UQCRB HNRNPU UBE3A LMCD1 PA2G4 NDRG2 TXNL1 OLA1 H1-0 WFS1 VAMP3 ACADS PPP2R1A ANK2 PPM1B XDH SYNE2 ATP5PF MATR3 EDC4 FXR1 MYH11 HNRNPD OPTN HSPB1 SYNPO HGS ECI1 HADHA PALM UBE2N PGK1 GNAS DHDH ACOT2 HOOK3 SMC3 BAG3 PDE4A ABCE1 CPT2 PDPR ABCD2 PDS5B ANXA4 PPIB OTUB1 GCDH CNBP GPD2 NAMPT NUDC EMC3 CBX3 PSMD4 ADK DLD PYGB PREP EIF2A PALM2AKAP2 CAP2 TPT1 HIBCH TUFM STOM CALR CELF1 PDE1C RAB1B DPP3 COX5B CD300LG NDRG1 ACKR3 HADHB DHRS4 SLMAP TNS3 MACF1 EIF3C ALPK2 PLPP7 MCCC1 IPO7 PPIP5K2 RACK1 ADRM1 PRDX2 SCFD1 DMD SFPQ MLIP CLU AHCY SLK FITM2 COPA PRDX1 ACADL FITM1 PDIA3 AP3D1 PGM5 ATP5ME MYZAP RAB14 TPM3 PPP1R12B LDB3 CALM1 ESAM HNRNPK GPD1L SMTN RPN2 SND1 ATAD1 EHD1 PLIN3 ARF3 MYOM1 MGST3 ACAD9 MUC4 TIMM23 PDK4 SKP1 ECI2 PCCB MSRA FLOT1 AP1B1 HCCS MYLK3 HNRNPM AOC3 MECP2 MYH10 PCCA OXSR1 RPN1 COQ7 STX7 PPP5C AMPD3 ARCN1 EEF1A1 IMPA1 P4HB RMDN3 MYH1 FHL2 MT-CO2 CLIP1 MT-ATP8 NOMO1 CASQ2 ALDOA ABCC9 CLPB FLNA APOO PRDX6 LMOD2 AIG1 SLC25A6 VDAC1 SPG7 VAMP2 SCRN3 ACSF2 TMOD1 UPF1 ALPK3 COQ8A ILF3 TOP1 HSPA9 CD47 VDAC2 NEBL KIF5B BDH1 ERP44 CDS2 GSTM2 SPCS2 UQCRC2 COX5A CD81 MCCC2 ARF1 COPS4 CLINT1 CUL4A QDPR PTGDS MYOZ2 PZP CSDE1 PLIN5 ACADM RALA AKAP8 FLNB CPT1B CISD1 FAF1 APOA2 BPHL KANK3 HK2 GSTK1 TPR PDIA6 PUF60 XIRP1 TPM2 EIF3I XIRP2 TRAK1 EHBP1 EIF3D HMGCL GFM1 MAPT ANXA2 C1QBP DECR1 EHD2 ATP5PO RHOT1 EHD4 ATRX HSPB6 TNNI3 USO1 IGBP1 LMNA NCKAP1 ACTN2 MMAA FBXO40 COQ9 VDAC3 ROCK2 BLMH ROCK1 DCTN2 PDK1 VAPB MYH3 TRA2B PPP1R2 CHPT1 PHB2 CALU TBCA IDE PAFAH1B1 WNK1 ACTN4 MYADM SRRM1 ATP5MG GAB1 NEDD4 TXNRD2 SSRP1 STAT3 OPLAH FOXO3 EFHD2 SGTA DUS3L EPN2 FABP4 STX12 UBA1 CAPZB JPH2 GLOD4 MFF BCAM NID1 OGT STIP1 CDC37 TACC2 DYSF MAPK8IP3 OBSL1 MAVS CMYA5 LARP1 HSDL2 COQ6 IPO5 ETFB MFN1 PTGR2 CKAP5 ACTB DDX3Y CLPX ABCF1 VAPA NMT1 COPB2 IVD FIS1 PSMD1 NDUFAF1 CDC5L SMPX TMED4 VPS28 RAC1 RTCB NOP56 EEF2 LAMC1 DSG2 LAMA5 CSNK2B CUL5 LDHB AIMP1 LAMA2 HMGB1 GYS1 PSMD2 GSTP1 AIFM1 EIF3A COX6C GSTM5 ATXN10 PRG4 AKAP9 ANXA3 CDC42 OSBP LAMB2 MYG1 UCP3 ABCD3 ELOC GSK3B APOA1 PEX19 FN3K ARF4 DDX1 KNG1 GET3 MYH7B FHL1 ZFR TMX1 TRAP1 GNAI2 NEXN SACM1L TCEA1 SF3B3 CTCF CALM2 MYL6 DDB1 COPG1 ABCF2 PARK7 SPEG
Column: 41586_2025_9987_MOESM3_ESM.xlsx-1b-Heart

Genes (888): PEX19 DDX6 FBXO40 RTN3 PDXK TPR CLIC4 REEP5 COQ8A APOH EIF3H FXR1 TMX2 SLC30A9 TMED5 LEMD3 ITIH4 HSPB7 PGK1 RBM14 HMGCL LAMB1 SLC44A1 MAVS HTRA2 SGCB CPT1C SFPQ MLF2 GYS1 ERVMER34-1 SUMO2 MTAP CUL1 VDAC2 LIN7C SMTN PSMD5 MVP GCDH HK2 PLIN4 TAPT1 BLMH PCBP1 BPHL CNDP2 DHDH ATRX MSRA GATA4 OAT ASPH CENPV MTX2 CAPZB TFRC PPP1R12B NPLOC4 RAB1B GPX3 DAD1 COPS6 HNRNPK CLIP1 EIF3B ETFA ANXA4 CLPP LMAN1 PDK2 ERP44 UBR4 DDB1 CRK NME2 NOP56 EIF2A RAP1A TNIP2 PALM2AKAP2 SRSF1 NMT1 RRAS SPTA1 MAP4 MIF STRN3 IGF2R CARM1 FAF2 PA2G4 PSMD2 NOMO1 RAB7A MPC2 PKP2 RCC2 HHATL TRAP1 STK24 LIMS1 PRDX3 NID1 PLIN3 COX5B PRDX6 PZP IVNS1ABP PPIB SRRM2 RAB5C TIMM50 CDC37 MTCH2 PDPR AHCY FBLN5 GMPR ACKR3 LGMN MYH10 ANK2 RBMX ATOX1 TRDN NAMPT EEF1B2 TACC2 PLOD1 CBX3 CISD1 ROCK2 TOP2B ALPK2 FAHD1 RBBP4 MUL1 DENR MYH9 PDP1 OTUB1 LARP1 BDH1 ANXA11 DDX17 CCAR1 KLC4 AP1B1 CLIC5 CFB CYB5A ACSL1 BCAM TXNRD2 MAP2 LAMC1 SQOR DDX21 C10orf71 MT-CO2 GLRX5 GCSH HNRNPL TOMM22 TOMM34 UFL1 LMAN2 MTFP1 DCTN1 HSPA9 MYH7 RAN CUL5 EHBP1 CSDE1 VAPB RBM39 GET3 ANXA6 MARK3 TLN1 SYK MANBA SNTA1 SPCS2 NCKAP1 PSMD6 STAT3 ANXA7 CD47 TTC1 SNX2 LETM1 DHX15 COPG1 HSPB8 NFS1 CRIP2 ECI2 MFGE8 PPP5C NUTF2 HSPB6 IPO5 LMCD1 DLG1 ALPK3 SACM1L OPA3 USP9X SUN2 ACOT7 TMED4 EPB41 MBP ALDH5A1 NUDT5 COA5 ERH MCCC2 STIP1 CRYAB EEF1D MLIP CWC27 EIF3E PTCD3 OLA1 RTN4 CIAO3 TIMM23 PERM1 CD36 RHOT1 CD93 SLK TPM1 SLMAP GLOD4 LMNA VAMP2 ARF1 SCFD1 FHL3 CALR CAB39 TMOD1 NIT2 FN1 PCCB UQCC1 MFF ESYT1 MESD PYGM DCTN2 VDAC1 AKAP8 PTGDS DKC1 RAB3A KRT8 KPNB1 MUC4 TXNL1 NDRG2 PPP2R1A UQCRH AP2A2 CDC42 CUL4A DHX9 UCP3 TMX4 PPP1CB COPB2 SDHB HMGB3 SPEG EIF3A COQ5 NR3C1 CSNK2B MANF SGCD BPNT1 PPP6R3 RPL14 CAP1 STX7 MSH2 H1-0 NDRG1 MYZAP HMOX2 MFN1 RPAP3 PDIA3 AHSG CASQ2 UBE2N MYH7B ANXA1 GSTM2 TRIP10 CPNE3 COX6C CBR1 PSME2 SDHA IMPA1 LDHA TNNI3 TJP2 AP1M1 TIMM10 ATXN10 ARF5 CDV3 GPX4 USO1 PON1 TNPO1 KLKB1 RAB5A PTGES2 RTRAF FHL2 FYCO1 TRAK1 FLNC EIF3F RAC1 OXR1 KANK2 DPP3 ABCD2 CUL3 RAB1A TBCA ACAD8 CLPX NRAP PGAM1 RACK1 TTC38 SKP1 PHPT1 SLC25A6 AKAP1 UQCC2 PCBP2 PURB ITIH1 SPG7 RAB21 NUP62 XIRP1 TOP1 EMC3 ACTG1 GRB2 HOOK3 VDAC3 MPV17 CAND1 GPAT3 AIP MAPK8IP3 DNPEP NPM1 RAB5B ETHE1 MARK2 ALYREF CSN2 TNS3 MECP2 KIAA1217 PANK4 DDX1 FHOD3 ADHFE1 GNAI2 SAMM50 NUB1 SNX6 SVIL ABCF2 COPS5 ACBD3 SGCG COMT HUWE1 DTNA EGLN1 TRNT1 MT-CO3 FXR2 PJA1 SRSF3 ACTN4 EHD4 SPAG1 ALDOA CALM1 GRB14 PURA ACADS DCTN4 PRDX1 UQCRB MCAT UBE2M SF3B1 SPART NRP1 GLRX3 SLC44A2 COPB1 EIF1 U2AF1 HADHB DDX3X HERC2 MYH11 PLIN2 SETD3 CYRIB NEDD1 PALLD TGM2 LDB3 XIRP2 ECI1 FHL1 CD81 ARFGEF2 MTDH ATP5PF PCCA COPG2 RER1 CCT6A EEA1 PGAM2 ADH5 SET AMBP RHOT2 AMACR TRA2B TYRP1 NQO2 EIF3I CAV3 PALMD ATXN2 SNX27 UBR3 PSMD7 KIF5B TECR CNBP HSDL2 MYOZ2 TNNT2 PGM1 RHOA HSPB2 CALM2 MYOM1 NCK1 CLYBL PARL TMX1 GRSF1 PHF5A ACTN1 FIS1 NDUFAF1 TIMM44 VAMP3 RAB10 FMC1 SERPINF2 EIF3M CELF1 MYADM GPAM CYB5B PDK1 GSTP1 TSFM KYAT3 PPTC7 ERP29 HAGH GSTK1 MT-ATP8 MYH14 JPH1 PTGR3 BUB3 CIRBP PGM5 DMD OBSL1 MTUS1 TNNC1 UBE2K HYOU1 PCNT MATR3 HINT2 SNX9 FKBP3 SUPV3L1 EIF3D CAV1 GAB1 ERAP1 COPA COQ9 CSE1L DUS3L CALM3 DRG1 SND1 PTGR2 ACYP2 MPI PPP1CA VCL NUP98 COQ7 MYG1 TWF2 C6orf58 ANK3 EPHA5 PARK7 HK1 WNK1 PSMG1 MYPN AIFM1 STAM KLC1 ACAT1 RGS11 FLNA MCTS1 RAB18 MYH6 ANXA5 BAG2 ATAD1 APOA1 HIBCH SYNE2 DBNL MYH1 UQCRQ OSTC LAMB2 CMYA5 KTN1 WDR1 PHB1 SPTBN1 CBX5 ACAD9 SARAF LIAS CLPB GNPAT PEBP1 FN3K ABCB7 ACOT2 DHRS4 ACACB ASPG CMBL HCCS FLNB HNRNPU DPM1 PRDX2 PABPN1 EIF3G TIGAR IDH3A RBMS2 PPIA EDC4 XDH TPT1 PAFAH1B1 PMPCB OPA1 RAB2A PPM1K BCAP31 EHD1 FUS ILF3 OSBP HINT1 MECR LPP U2AF2 PIN1 RTCB PRPS1 HSPB1 GNAS SPAG9 PLPP7 GBP6 COPS4 NUMA1 CLCC1 CHD4 CLIC1 PPM1A EMD RPN2 VLDLR GSK3B NEBL CKAP4 DDX5 DDOST CAP2 ABCF1 NRDC DAG1 EEF1A1 ATP5ME DECR1 GANAB XPO1 RMDN3 FBN1 BAG3 ARF3 EPHA4 SSPN IVD COQ6 TIMM21 SLC2A4 DLD AHSA1 DCAF8 TDRD3 GBP2 HGS HMGB1 DCAKD MYL1 RAB14 MCCC1 SAFB AQP1 DNM1L PRMT1 MYLK3 NEXN STRAP CYCS SNW1 EPHA3 NEDD4 G3BP1 EEF1G GNL1 PYGB OBSCN TFAM UPF1 SMYD1 ARPC2 EMC4 ADCK1 ECPAS LMNB2 TIMM13 EEF2 PPP1R3A BTAF1 HSD17B10 FXYD1 SRPRB GRHPR PPID CKAP5 ACOX1 NAA15 APEH MYL6 UBAP2 CPT2 RBPMS CLINT1 ACADL PPIP5K2 MYL3 MYH8 PARP1 ATP5MG RBP2 ACTN2 LIMD1 HNRNPD HARS1 SCRN3 DSC2 SRRM1 LDHD LMNB1 ACTB CLU FXN API5 ATP5PO ANXA2 WFS1 LDHB RPN1 RYR2 PAM16 RBBP7 ACADM NUCB1 NQO1 TPP2 PDE4A GFM1 CTCF CDS2 HNRNPM EIF3K EIF3L CSRP3 ADK MMAA OXSR1 ARF4 VPS35 CDC5L FSD2 PSMD4 FKBP8 UBA1 IPO7 PDIA6 TUFM FKBP4 NME1 CSRP2 ITIH2 PHB2 P4HA1 COX5A PREP MGST3 AOC3 RRAS2 LEMD2 TLN2 SMG7 SYNPO AFG1L TTC19 ACTC1 PSMD9 SEC13 IGBP1 TPM4 COX20 ARPC3 ATP5PD C1QBP DSG2 AKT1 SCN2A CISD2 ZFR OTUD4 KNG1 ELOC APOA4 ETFB AMPD3 ACSS2 COPS7A SYNC RALA STUB1 PPIF RRBP1 VWA8 PSME1 UCHL3 CALU CSRP1 MICOS13 AGK EMC2 PLEC LAMA2 PRRC1 OXA1L UBE3A GSTO1 NEK9 FITM2 ADD1 P4HB COQ3 PRG4 ARCN1 ZNFX1 HNRNPC ABCE1 ABCD3 ANXA3 MACF1 RBM20 PDIA4 JPH2 PPP1R2 PPP1R12A PDK4 UQCRC1 SETD7 CCNY APOA2 PSMD1 BCAT2 FLOT1 GPD2 NCEH1 MYL4 KCMF1 GSTM1 FETUB SMC3 EHD2 CHPT1 PSMD3 AAK1 STOM HNRNPF UQCRC2 FGF1 SRP54 PMM2 PSMD8 CPT1B APOO ALDH2 TACO1 SGTA MTM1 INSR CAND2 SRP68 GALK1 FABP4 EIF3C CSN3 ADRM1 FBLN1 PANK1 MYO1C HADHA UQCR10 COPE QDPR BROX ECH1 TXLNB ISCA1
Column: 41586_2025_9987_MOESM3_ESM.xlsx-1b-Unnamed_20

Paper: PMC12935553 (part 1 of 2)
